Paper: PMC7932917 (part 3 of 4)
Gene lists read by software from the paper's tables and supplementary files (Rummagene). Names were converted to human gene symbols, whatever the organism studied; row order is not kept.

Column: 41375_2020_965_MOESM2_ESM.xlsx-signature_genes-Unnamed_148
Caption: and DESeq2 for RNA-Seq. Contrast matrices between selected groups are listed in Supplementary Table **S1**  Supplementary Table S1
Genes (18): VMA12, KBTBD8, THBS2, TIMP1, CCK, INPP5J, AMPH, ZNF652, SFMBT2, PLCL1, CPNE7, MRPL45, LRRTM4, CHRM3, IFT80, PPP1R12A, SLC35F2, AFF3

Column: 41375_2020_965_MOESM2_ESM.xlsx-signature_genes-Unnamed_149
Caption: and DESeq2 for RNA-Seq. Contrast matrices between selected groups are listed in Supplementary Table **S1**  Supplementary Table S1
Genes (15): MMRN2, PPP1R15B, PIM2, BCAS4, UBE2E2, RPP40, MX1, GUCY1A1, TC2N, SHROOM3, TRPS1, TFE3, HACD1, KDELR2, ALG8

Column: 41375_2020_965_MOESM2_ESM.xlsx-signature_genes-Unnamed_150
Caption: and DESeq2 for RNA-Seq. Contrast matrices between selected groups are listed in Supplementary Table **S1**  Supplementary Table S1
Genes (16): TMEM9, TMEM50B, MAT2A, PRDX1, DHCR7, MEF2C, ENPP1, CIRSR, GKN1, PIK3R2, CAT, WWC1, BRWD1, PPP1R2, UBXN2B, SLC22A23

Column: 41375_2020_965_MOESM2_ESM.xlsx-signature_genes-Unnamed_151
Caption: and DESeq2 for RNA-Seq. Contrast matrices between selected groups are listed in Supplementary Table **S1**  Supplementary Table S1
Genes (17): ZEB2, TCOF1, NR2C1, CCDC28B, MEX3C, CD1E, CREG1, SCRIB, TAF4B, MRPL55, POLG2, PIGM, SLC44A2, RAP1A, BLNK, PIGN, PPP2R2A

Column: 41375_2020_965_MOESM2_ESM.xlsx-signature_genes-Unnamed_152
Caption: and DESeq2 for RNA-Seq. Contrast matrices between selected groups are listed in Supplementary Table **S1**  Supplementary Table S1
Genes (17): EIF2AK4, LGMN, PLEKHA5, RERE, SERPINB8, CCN2, BET1, CDC16, JCHAIN, SMAGP, PPP6C, IGFLR1, C11orf24, PRSS1, FPGS, ANXA3, AGTR1

Column: 41375_2020_965_MOESM2_ESM.xlsx-signature_genes-Unnamed_153
Caption: and DESeq2 for RNA-Seq. Contrast matrices between selected groups are listed in Supplementary Table **S1**  Supplementary Table S1
Genes (18): KCNK5, IL15, CST3, CLDN5, OR1J2, STX16, MUC1, ME3, STK32B, CADM2, SMARCD2, ARHGAP21, PRNP, MPPED2, ZNF37A, EPOR, HSD17B11, ZNF496

Column: 41375_2020_965_MOESM2_ESM.xlsx-signature_genes-Unnamed_154
Caption: and DESeq2 for RNA-Seq. Contrast matrices between selected groups are listed in Supplementary Table **S1**  Supplementary Table S1
Genes (18): MINAR1, HLA-DMA, TIMP1, CIDEB, ERCC2, AIP, IRF4, IP6K2, TTC27, COL12A1, LIAS, RIMKLB, NADSYN1, SNURF, PPM1M, SEMA4A, CHRDL1, PTPN1

Column: 41375_2020_965_MOESM2_ESM.xlsx-signature_genes-Unnamed_155
Caption: and DESeq2 for RNA-Seq. Contrast matrices between selected groups are listed in Supplementary Table **S1**  Supplementary Table S1
Genes (16): PTPRO, CALR, CCT3, HBM, TMT1A, SPIB, GLMP, ECE2, PHF20L1, DKK3, ATG16L1, CELSR2, VPS13D, PELO, SUCNR1, NAA20

Column: 41375_2020_965_MOESM2_ESM.xlsx-signature_genes-Unnamed_156
Caption: and DESeq2 for RNA-Seq. Contrast matrices between selected groups are listed in Supplementary Table **S1**  Supplementary Table S1
Genes (16): IRF8, CDKN2C, RAB11FIP1, CAMK1D, LHFPL2, ATF7IP2, LTB, PLEKHG3, HLA-DMB, PNOC, SELENON, TBCD, IFI16, ZNF514, NFE2, ABHD14A-ACY1

Column: 41375_2020_965_MOESM2_ESM.xlsx-signature_genes-Unnamed_157
Caption: and DESeq2 for RNA-Seq. Contrast matrices between selected groups are listed in Supplementary Table **S1**  Supplementary Table S1
Genes (17): FHAD1, TCIRG1, MARS2, CD151, CMC2, PSTPIP2, ABLIM1, PALD1, EPS15L1, RFC5, PDLIM5, TRIM65, OSBPL8, RAB22A, OAS2, CSRP1, FCGRT

Column: 41375_2020_965_MOESM2_ESM.xlsx-signature_genes-Unnamed_158
Caption: and DESeq2 for RNA-Seq. Contrast matrices between selected groups are listed in Supplementary Table **S1**  Supplementary Table S1
Genes (16): MACROH2A2, DNPH1, PYGO2, SLC4A10, GPN3, NR4A2, TLE1, FCRL1, DDX51, FBLN1, SYNE2, SCN2A, N4BP2, RAB31, ADCY3, CSN1S1

Column: 41375_2020_965_MOESM2_ESM.xlsx-signature_genes-Unnamed_159
Caption: and DESeq2 for RNA-Seq. Contrast matrices between selected groups are listed in Supplementary Table **S1**  Supplementary Table S1
Genes (16): ALCAM, RPL10, PRKCE, CER1, RASSF2, TLE4, ZWINT, ZMYM5, CD74, LAMP2, GCSH, QDPR, DCANP1, STAT6, CIDEB, CERK

Column: 41375_2020_965_MOESM2_ESM.xlsx-signature_genes-Unnamed_160
Caption: and DESeq2 for RNA-Seq. Contrast matrices between selected groups are listed in Supplementary Table **S1**  Supplementary Table S1
Genes (16): ANKRD11, CRHBP, YPEL2, RFC4, RB1, CYTH4, MRPL3, GYG2, RBFA, TMEM210, ADD2, UPK3A, ZFPM2, HK1, BCAS2, RAG1

Column: 41375_2020_965_MOESM2_ESM.xlsx-signature_genes-Unnamed_161
Caption: and DESeq2 for RNA-Seq. Contrast matrices between selected groups are listed in Supplementary Table **S1**  Supplementary Table S1
Genes (18): KIAA0930, CD320, GCC2, MRC2, TRAPPC5, MAPK7, NCBP2, RCOR3, CCR7, KLF7, SERPINI2, LGALS8, HOXA6, RPS7, ADAP1, CUX1, TMEM63B, CHCHD5

Column: 41375_2020_965_MOESM2_ESM.xlsx-signature_genes-Unnamed_162
Caption: and DESeq2 for RNA-Seq. Contrast matrices between selected groups are listed in Supplementary Table **S1**  Supplementary Table S1
Genes (17): TNF, GEMIN7, RPUSD3, SOX7, IGLL1, XPNPEP2, REL, STRBP, DTWD1, FAM86B1, PIP5KL1, RASGRP1, SPIN1, RPLP1, GLB1, H2AC1, MEST

Column: 41375_2020_965_MOESM2_ESM.xlsx-signature_genes-Unnamed_163
Caption: and DESeq2 for RNA-Seq. Contrast matrices between selected groups are listed in Supplementary Table **S1**  Supplementary Table S1
Genes (16): ANGEL1, PLCG2, PCTP, KIRREL1, TSC22D2, FKBP5, NABP1, MRPL41, FOXA3, HECA, ZYX, ZNF185, RNASE6, CTPS2, NMT2, CAMKK1

Column: 41375_2020_965_MOESM2_ESM.xlsx-signature_genes-Unnamed_164
Caption: and DESeq2 for RNA-Seq. Contrast matrices between selected groups are listed in Supplementary Table **S1**  Supplementary Table S1
Genes (17): MBOAT2, PLCB4, CYBA, BMERB1, RNF11, MMP9, TSPAN14, ADSS1, WDR26, CCDC90B, RYBP, MINPP1, SH2D3C, PIK3R1, PHGDH, C11orf21, TRAF3IP3

Column: 41375_2020_965_MOESM2_ESM.xlsx-signature_genes-Unnamed_165
Caption: and DESeq2 for RNA-Seq. Contrast matrices between selected groups are listed in Supplementary Table **S1**  Supplementary Table S1
Genes (16): ESCO1, FBXL16, TFPI, LTA, TTC7A, KNSTRN, ATL1, ACP6, CREB1, NEURL1, SELENOH, ADGRG6, PNMA6A, PDE8A, SLC25A4, MAP4K4

Column: 41375_2020_965_MOESM2_ESM.xlsx-signature_genes-Unnamed_166
Caption: and DESeq2 for RNA-Seq. Contrast matrices between selected groups are listed in Supplementary Table **S1**  Supplementary Table S1
Genes (14): SATB1, CREM, UBTD1, GIMAP1, CTBP2, SLA2, LXN, RNFT1, FAM53B, ADSS1, SNX29, CHST15, MAPKBP1, TNFSF13

Column: 41375_2020_965_MOESM2_ESM.xlsx-signature_genes-Unnamed_167
Caption: and DESeq2 for RNA-Seq. Contrast matrices between selected groups are listed in Supplementary Table **S1**  Supplementary Table S1
Genes (15): BAX, TERF1, PCDH10, WSB1, ALOX5AP, UBASH3B, KCTD15, FCMR, TMEM108, ACOT7, CDC5L, MTFP1, CD33, BBLN, GARRE1

Column: 41375_2020_965_MOESM2_ESM.xlsx-signature_genes-Unnamed_168
Caption: and DESeq2 for RNA-Seq. Contrast matrices between selected groups are listed in Supplementary Table **S1**  Supplementary Table S1
Genes (14): MEF2C, HLA-DRA, NRIP1, GAR1, MS4A4A, UBE2E2, PCDHB9, DUSP6, PLCG1, NBL1, RNF157, ZSCAN30, RPS7, PLS3

Column: 41375_2020_965_MOESM2_ESM.xlsx-signature_genes-Unnamed_169
Caption: and DESeq2 for RNA-Seq. Contrast matrices between selected groups are listed in Supplementary Table **S1**  Supplementary Table S1
Genes (16): LSMEM2, ABRAXAS1, USF2, CEBPA, TFDP2, PLCG1, ACY1, NEIL1, SPRY4, PLA2G2D, WDR43, TTC21B, UCK2, RBM7, ACAD9, CFAP418

Column: 41375_2020_965_MOESM2_ESM.xlsx-signature_genes-Unnamed_170
Caption: and DESeq2 for RNA-Seq. Contrast matrices between selected groups are listed in Supplementary Table **S1**  Supplementary Table S1
Genes (16): C1orf162, CARHSP1, DIPK1A, FAM89A, IL24, UHRF1, SRD5A3, DBI, HACD4, EDNRB, CCDC71L, CD36, ASGR1, SERPINH1, HIP1R, CA6

Column: 41375_2020_965_MOESM2_ESM.xlsx-signature_genes-Unnamed_171
Caption: and DESeq2 for RNA-Seq. Contrast matrices between selected groups are listed in Supplementary Table **S1**  Supplementary Table S1
Genes (18): ARHGAP24, CDC25B, PSME3, ORC6, TTC31, TOX, FOXO1, CHRNA3, FKBP4, UMODL1, TCF3, SLC22A15, SLC23A1, IL1RN, SLC22A16, EPRS1, ACP6, ZNF205

Column: 41375_2020_965_MOESM2_ESM.xlsx-signature_genes-Unnamed_172
Caption: and DESeq2 for RNA-Seq. Contrast matrices between selected groups are listed in Supplementary Table **S1**  Supplementary Table S1
Genes (15): ARHGEF18, MFNG, FNTA, FBLN2, PLAGL1, EIF4EBP1, SMPD1, USP18, CNN3, NARS2, MME, DUT, ITPKB, ASB7, ZNF266

Column: 41375_2020_965_MOESM2_ESM.xlsx-signature_genes-Unnamed_173
Caption: and DESeq2 for RNA-Seq. Contrast matrices between selected groups are listed in Supplementary Table **S1**  Supplementary Table S1
Genes (16): GART, C4B_2, TUB, SYNGR1, RPS21, LY86, H3-4, NEK6, AGER, SLC35E1, SLC7A3, VPREB1, RPP25L, MAPKAPK3, UBAC2, NTAQ1

Column: 41375_2020_965_MOESM2_ESM.xlsx-signature_genes-Unnamed_174
Caption: and DESeq2 for RNA-Seq. Contrast matrices between selected groups are listed in Supplementary Table **S1**  Supplementary Table S1
Genes (16): GGA1, GLIPR1, BTF3, REXO2, SLC7A8, MAPK1, ZHX2, SLAMF8, SLC4A11, PHACTR4, ZNF395, SCARB1, VPREB3, ADA2, ABCG4, PER1

Column: 41375_2020_965_MOESM2_ESM.xlsx-signature_genes-Unnamed_175
Caption: and DESeq2 for RNA-Seq. Contrast matrices between selected groups are listed in Supplementary Table **S1**  Supplementary Table S1
Genes (15): UBE2C, RASAL2, ZFP82, SERINC3, LRP1, SNCB, CALCRL, CXCR3, XPNPEP2, RPS6KA3, IFRD2, VPS25, RNASE2, PLEKHG1, CIAO2B

Column: 41375_2020_965_MOESM2_ESM.xlsx-signature_genes-Unnamed_176
Caption: and DESeq2 for RNA-Seq. Contrast matrices between selected groups are listed in Supplementary Table **S1**  Supplementary Table S1
Genes (15): CLEC12A, CDC14B, OBI1, NSD2, DNASE2, CSRP1, FMC1, BCL9, GIMAP7, HSPH1, SPON2, LOX, SCCPDH, HYAL3, NENF

Column: 41375_2020_965_MOESM2_ESM.xlsx-signature_genes-Unnamed_177
Caption: and DESeq2 for RNA-Seq. Contrast matrices between selected groups are listed in Supplementary Table **S1**  Supplementary Table S1
Genes (15): F13A1, ASPH, CRMP1, HMGCS1, DPP9, SLC25A43, NOXA1, MCM8, FNTB, NUDT5, FREM1, CTDSPL, INPP4B, CAMK4, MTIF2

Column: 41375_2020_965_MOESM2_ESM.xlsx-signature_genes-Unnamed_178
Caption: and DESeq2 for RNA-Seq. Contrast matrices between selected groups are listed in Supplementary Table **S1**  Supplementary Table S1
Genes (16): GUCA1A, SESN1, NKG7, ACTA2, HDC, KNTC1, YPEL1, GPX6, SLFN5, PTRH1, C17orf75, TMEM216, MRPS35, PLOD1, PIK3R4, HMGA2

Column: 41375_2020_965_MOESM2_ESM.xlsx-signature_genes-Unnamed_179
Caption: and DESeq2 for RNA-Seq. Contrast matrices between selected groups are listed in Supplementary Table **S1**  Supplementary Table S1
Genes (13): MRPL57, CNKSR3, PARVB, THRB, MXI1, FFAR2, RPS23, NUDT3, RNF144A, ZCCHC7, CACNB2, CALHM6, ZNF557

Column: 41375_2020_965_MOESM2_ESM.xlsx-signature_genes-Unnamed_180
Caption: and DESeq2 for RNA-Seq. Contrast matrices between selected groups are listed in Supplementary Table **S1**  Supplementary Table S1
Genes (15): IL1R2, MRFAP1, DAZL, RPS6KA3, IL21R, EXOSC5, RPUSD4, PROM1, VDAC3, LILRA5, ZFP36L1, ZNF205, RIPK2, TMEM40, NDUFA12

Column: 41375_2020_965_MOESM2_ESM.xlsx-signature_genes-Unnamed_181
Caption: and DESeq2 for RNA-Seq. Contrast matrices between selected groups are listed in Supplementary Table **S1**  Supplementary Table S1
Genes (19): ZC3HAV1, HLX, DDI2, GRAP, DGKD, G3BP2, ERG, ACY3, DNASE1L1, GGACT, OLFML2A, MRPS34, SEPHS1, DMWD, LGALS1, GARRE1, ZNF423, ADAM8, MAN1A2

Column: 41375_2020_965_MOESM2_ESM.xlsx-signature_genes-Unnamed_182
Caption: and DESeq2 for RNA-Seq. Contrast matrices between selected groups are listed in Supplementary Table **S1**  Supplementary Table S1
Genes (18): TP53I3, AQP10, OGA, EP400, TRAPPC6B, EFHC2, ROBO4, SYVN1, VPS8, ALDH7A1, SSH2, CBX7, PKMYT1, RUNX2, ZNF70, COQ2, SH2D1A, CSPG4

Column: 41375_2020_965_MOESM2_ESM.xlsx-signature_genes-Unnamed_183
Caption: and DESeq2 for RNA-Seq. Contrast matrices between selected groups are listed in Supplementary Table **S1**  Supplementary Table S1
Genes (17): OLA1, IFNW1, MMP28, GADD45GIP1, RARRES2, SLU7, ZBTB46, SRPRB, BACH2, ARHGAP6, TCF7L2, RAD54L, EID3, ELOVL4, CXADR, RXFP1, ZBTB8A

Column: 41375_2020_965_MOESM2_ESM.xlsx-signature_genes-Unnamed_184
Caption: and DESeq2 for RNA-Seq. Contrast matrices between selected groups are listed in Supplementary Table **S1**  Supplementary Table S1
Genes (16): SAT2, PPA1, KCNK10, TIMM8B, PAG1, SLC30A3, CACNB1, ERBIN, CEP95, DNPH1, ANGPTL1, ZFP69B, HK1, TNPO1, GOT2, METRNL

Column: 41375_2020_965_MOESM2_ESM.xlsx-signature_genes-Unnamed_185
Caption: and DESeq2 for RNA-Seq. Contrast matrices between selected groups are listed in Supplementary Table **S1**  Supplementary Table S1
Genes (18): CD99, FREM1, TDP1, METTL14, ABCC1, TSC22D3, SMIM2, BEST3, CISH, H1-1, PBRM1, SERPINB6, OSBPL3, TRIB1, CHAF1A, VIP, TP53I11, SBF2

Column: 41375_2020_965_MOESM2_ESM.xlsx-signature_genes-Unnamed_186
Caption: and DESeq2 for RNA-Seq. Contrast matrices between selected groups are listed in Supplementary Table **S1**  Supplementary Table S1
Genes (17): ADGRF1, TMEM45A, NR2C2, PLEKHA2, AMN1, ISG20, BARX1, VCL, TSEN2, SKI, SCPEP1, SP110, NCKAP1L, SCRIB, FECH, LMAN1, ACTL6A

Column: 41375_2020_965_MOESM2_ESM.xlsx-signature_genes-Unnamed_187
Caption: and DESeq2 for RNA-Seq. Contrast matrices between selected groups are listed in Supplementary Table **S1**  Supplementary Table S1
Genes (14): PPP1R26, C1QTNF6, SPSB4, EDARADD, DMC1, NDUFA12, TRUB2, GSTP1, LEF1, PLRG1, CD1C, GPR183, SEL1L3, KCNK12

Column: 41375_2020_965_MOESM2_ESM.xlsx-signature_genes-Unnamed_188
Caption: and DESeq2 for RNA-Seq. Contrast matrices between selected groups are listed in Supplementary Table **S1**  Supplementary Table S1
Genes (18): NLRP3, NOTCH3, CUTA, DNAJC15, ZNF423, TNFSF11, ACAA2, BTF3, CDCA4, COL4A4, SEMA4D, MYO1F, GALNT6, PCP4, EME1, CDKN3, WDR91, ST13

Column: 41375_2020_965_MOESM2_ESM.xlsx-signature_genes-Unnamed_189
Caption: and DESeq2 for RNA-Seq. Contrast matrices between selected groups are listed in Supplementary Table **S1**  Supplementary Table S1
Genes (16): TNFAIP8, ATP5MC2, ZNF738, DOK4, DUSP6, IFI44, HSH2D, SERPINF1, IL10, P2RY10, BCAS2, MCM6, SEMA6B, REXO2, AHNAK2, PGRMC1

Column: 41375_2020_965_MOESM2_ESM.xlsx-signature_genes-Unnamed_190
Caption: and DESeq2 for RNA-Seq. Contrast matrices between selected groups are listed in Supplementary Table **S1**  Supplementary Table S1
Genes (17): ADD1, TACC3, DPH5, KLHL14, CINP, CDH7, EPB41, RHOBTB3, SGCB, SCRIB, ST3GAL6, NACC2, PKMYT1, RASSF8, CDKN2D, ALKBH3, STK10

Column: 41375_2020_965_MOESM2_ESM.xlsx-signature_genes-Unnamed_191
Caption: and DESeq2 for RNA-Seq. Contrast matrices between selected groups are listed in Supplementary Table **S1**  Supplementary Table S1
Genes (17): KLF13, CAMK2D, ZNF761, SPTLC2, MLIP, SPTLC1, PDPK1, CAD, WT1, TALDO1, SNX20, PUDP, TRIB1, LEPROT, SH3BP1, UCHL3, TCF7L2

Column: 41375_2020_965_MOESM2_ESM.xlsx-signature_genes-Unnamed_192
Caption: and DESeq2 for RNA-Seq. Contrast matrices between selected groups are listed in Supplementary Table **S1**  Supplementary Table S1
Genes (17): NQO2, LEP, NR3C2, BNC1, GYPA, BCL6, CTHRC1, TRIM14, SFT2D1, SH3RF3, SHD, CTDP1, GPT2, TM2D3, CLTA, HSPB1, TIAL1

Column: 41375_2020_965_MOESM2_ESM.xlsx-signature_genes-Unnamed_193
Caption: and DESeq2 for RNA-Seq. Contrast matrices between selected groups are listed in Supplementary Table **S1**  Supplementary Table S1
Genes (17): INTU, ZC4H2, HLA-DOA, UTP4, ID3, KLHL13, ID4, ZFP91, SIDT1, MPST, CGGBP1, EGR1, DNAJC12, RGS19, FOXN3, ZNF34, FXYD2

Column: 41375_2020_965_MOESM2_ESM.xlsx-signature_genes-Unnamed_194
Caption: and DESeq2 for RNA-Seq. Contrast matrices between selected groups are listed in Supplementary Table **S1**  Supplementary Table S1
Genes (15): MANEA, IMPA2, SPINT2, RNF115, SLC5A6, POGLUT2, UNG, DNAJB14, CHD1, PJA2, SLC15A4, NRM, ICAM1, KMT2B, IQSEC1

Column: 41375_2020_965_MOESM2_ESM.xlsx-signature_genes-Unnamed_195
Caption: and DESeq2 for RNA-Seq. Contrast matrices between selected groups are listed in Supplementary Table **S1**  Supplementary Table S1
Genes (17): CHMP7, NUBPL, P2RX7, NR1H3, CEP89, RALGDS, ADM2, GNPTAB, SLC2A13, CALN1, CREB3, CCNB1IP1, MAN2A2, ALAS1, CABLES2, VPS41, SLCO3A1

Column: 41375_2020_965_MOESM2_ESM.xlsx-signature_genes-Unnamed_196
Caption: and DESeq2 for RNA-Seq. Contrast matrices between selected groups are listed in Supplementary Table **S1**  Supplementary Table S1
Genes (16): UNC119B, KMO, PRKG1, DAB1, NAP1L3, SNAP29, GLTP, YIF1B, PRR5, H1-1, CDKN2D, WHRN, CD37, GRB10, EBF1, ULK1

Column: 41375_2020_965_MOESM2_ESM.xlsx-signature_genes-Unnamed_197
Caption: and DESeq2 for RNA-Seq. Contrast matrices between selected groups are listed in Supplementary Table **S1**  Supplementary Table S1
Genes (14): BRIP1, ARL9, CPEB4, PLPP1, WNT10A, POU2F3, RPS28, ADAMTS1, IRAK2, PCNP, CCT5, SPECC1, TMEM9, KLF7

Column: 41375_2020_965_MOESM2_ESM.xlsx-signature_genes-Unnamed_198
Caption: and DESeq2 for RNA-Seq. Contrast matrices between selected groups are listed in Supplementary Table **S1**  Supplementary Table S1
Genes (17): MPC2, GAR1, FNBP1L, HARS2, EEF2KMT, SNRK, KLC1, NET1, ARHGEF28, MEX3C, THEM5, PRSS16, SPIB, RPLP2, CENPW, INSL3, DYNC1I2

Column: 41375_2020_965_MOESM2_ESM.xlsx-signature_genes-Unnamed_199
Caption: and DESeq2 for RNA-Seq. Contrast matrices between selected groups are listed in Supplementary Table **S1**  Supplementary Table S1
Genes (15): SCGB3A1, GEMIN4, TXNDC5, CAMK1D, BRAP, LRFN3, UPF2, EEF2KMT, PIK3CA, NAGA, TP53INP1, ABCE1, DNAAF1, SPNS3, CHD7

Column: 41375_2020_965_MOESM2_ESM.xlsx-signature_genes-Unnamed_200
Caption: and DESeq2 for RNA-Seq. Contrast matrices between selected groups are listed in Supplementary Table **S1**  Supplementary Table S1
Genes (17): NMNAT3, SPPL2A, CD1D, SLU7, CYTL1, IGLL1, MAN2A2, FOSL2, OIP5, SAP18, FNDC3B, C21orf91, ARHGEF17, AKR1A1, BYSL, PTGDS, WAPL

Column: 41375_2020_965_MOESM2_ESM.xlsx-signature_genes-Unnamed_201
Caption: and DESeq2 for RNA-Seq. Contrast matrices between selected groups are listed in Supplementary Table **S1**  Supplementary Table S1
Genes (17): ASAP3, KCNA2, UHRF2, NCKAP1, DNAI4, CRHBP, PF4, SQLE, FBLN1, GBGT1, STK17A, ZNF721, PNPO, CMC1, C1QTNF1, HVCN1, PCBD1

Column: 41375_2020_965_MOESM2_ESM.xlsx-signature_genes-Unnamed_202
Caption: and DESeq2 for RNA-Seq. Contrast matrices between selected groups are listed in Supplementary Table **S1**  Supplementary Table S1
Genes (17): BLTP3A, RIPOR1, STX17, HID1, MCM4, SIT1, MMP21, PKN3, CSRNP1, CFAP68, DTX3, METTL2A, P2RY2, IPCEF1, TTI1, SLCO3A1, SRD5A3

Column: 41375_2020_965_MOESM2_ESM.xlsx-signature_genes-Unnamed_203
Caption: and DESeq2 for RNA-Seq. Contrast matrices between selected groups are listed in Supplementary Table **S1**  Supplementary Table S1
Genes (16): PCDHGA4, SMARCA2, WASHC2A, PRKCD, TPSAB1, CYB561D1, FNBP4, ECE2, CARD19, SELL, TACC1, HPS1, TNFSF13B, NOB1, FBLN5, CFD

Column: 41375_2020_965_MOESM2_ESM.xlsx-signature_genes-Unnamed_204
Caption: and DESeq2 for RNA-Seq. Contrast matrices between selected groups are listed in Supplementary Table **S1**  Supplementary Table S1
Genes (16): EDEM2, RAB4A, TENT5A, ELF1, ALPK3, GABPB2, SERPING1, ADAM28, MEIS1, TAF5, CDH26, NDUFA8, YWHAQ, IFFO2, NETO1, MAP1LC3B

Column: 41375_2020_965_MOESM2_ESM.xlsx-signature_genes-Unnamed_205
Caption: and DESeq2 for RNA-Seq. Contrast matrices between selected groups are listed in Supplementary Table **S1**  Supplementary Table S1
Genes (13): IARS2, ECHDC1, ADISSP, TNFAIP2, BIRC2, POU2F2, RTN3, LILRA2, TGFBR2, DUSP19, RNASET2, HOXA6, OAF

Column: 41375_2020_965_MOESM2_ESM.xlsx-signature_genes-Unnamed_206
Caption: and DESeq2 for RNA-Seq. Contrast matrices between selected groups are listed in Supplementary Table **S1**  Supplementary Table S1
Genes (14): TNNI2, PIEZO1, FBXO30, S100Z, TIFA, GALNT14, SCAND1, STX2, MRPL14, DDR1, MRPL16, BZW2, INTS8, RBPMS

Column: 41375_2020_965_MOESM2_ESM.xlsx-signature_genes-Unnamed_207
Caption: and DESeq2 for RNA-Seq. Contrast matrices between selected groups are listed in Supplementary Table **S1**  Supplementary Table S1
Genes (11): CTNNA1, PABPC4, INO80, NCF4, ACP6, AGER, TLR10, UBE2T, S100A8, ARAP2, KAZALD1

Column: 41375_2020_965_MOESM2_ESM.xlsx-signature_genes-Unnamed_208
Caption: and DESeq2 for RNA-Seq. Contrast matrices between selected groups are listed in Supplementary Table **S1**  Supplementary Table S1
Genes (13): ICAM3, STK32B, PTGS2, EMID1, TMEM106B, REPS2, TMBIM6, ARNT2, SPIN1, HTR2C, PARP12, STMN1, BARD1

Column: 41375_2020_965_MOESM2_ESM.xlsx-signature_genes-Unnamed_209
Caption: and DESeq2 for RNA-Seq. Contrast matrices between selected groups are listed in Supplementary Table **S1**  Supplementary Table S1
Genes (14): KIT, SLC2A6, ADAM19, TMEM248, HDGFL3, CFH, CTC1, CCNG1, CARD9, IER2, ACOT11, PRR3, ABCG1, POLR1B

Column: 41375_2020_965_MOESM2_ESM.xlsx-signature_genes-Unnamed_210
Caption: and DESeq2 for RNA-Seq. Contrast matrices between selected groups are listed in Supplementary Table **S1**  Supplementary Table S1
Genes (13): FBXO6, PPM1D, TMEM33, HOXC10, NEK8, GNE, PBX1, RBM38, SPI1, INTS13, STXBP6, STARD3, SLC75A1

Column: 41375_2020_965_MOESM2_ESM.xlsx-signature_genes-Unnamed_211
Caption: and DESeq2 for RNA-Seq. Contrast matrices between selected groups are listed in Supplementary Table **S1**  Supplementary Table S1
Genes (14): CFAP418, UMODL1, SOX8, ACSL5, COG5, GNAI2, TSNARE1, DPYD, LSM14B, TRIM14, PPARA, HBQ1, FECH, TNFRSF17

Column: 41375_2020_965_MOESM2_ESM.xlsx-signature_genes-Unnamed_212
Caption: and DESeq2 for RNA-Seq. Contrast matrices between selected groups are listed in Supplementary Table **S1**  Supplementary Table S1
Genes (12): RFXANK, ATAD2, GNPNAT1, OCIAD2, PTPRA, BRI3, SLFN11, GFI1, SSH3, TNFSF15, EGFL7, CNN2

Column: 41375_2020_965_MOESM2_ESM.xlsx-signature_genes-Unnamed_213
Caption: and DESeq2 for RNA-Seq. Contrast matrices between selected groups are listed in Supplementary Table **S1**  Supplementary Table S1
Genes (11): CD300LF, TNNI2, VAPA, RTN3, STAT4, DISP1, GNL3L, ZNF780B, AP4S1, EMID1, NUDT16

Column: 41375_2020_965_MOESM2_ESM.xlsx-signature_genes-Unnamed_214
Caption: and DESeq2 for RNA-Seq. Contrast matrices between selected groups are listed in Supplementary Table **S1**  Supplementary Table S1
Genes (8): ZSWIM8, LONP2, STK26, S100Z, TENT5A, TPCN1, FTO, STK3

Column: 41375_2020_965_MOESM2_ESM.xlsx-signature_genes-Unnamed_215
Caption: and DESeq2 for RNA-Seq. Contrast matrices between selected groups are listed in Supplementary Table **S1**  Supplementary Table S1
Genes (10): MRPS27, TRIM38, NCF2, CHRNA3, PECAM1, SNAI3, LAPTM4B, HAUS1, BASP1, SLC12A2

Column: 41375_2020_965_MOESM2_ESM.xlsx-signature_genes-Unnamed_216
Caption: and DESeq2 for RNA-Seq. Contrast matrices between selected groups are listed in Supplementary Table **S1**  Supplementary Table S1
Genes (9): TIPIN, POLR3B, KRTAP20-2, EGLN1, ATP10A, GATD3, PARVB, CACYBP, LSP1

Column: 41375_2020_965_MOESM2_ESM.xlsx-signature_genes-Unnamed_217
Caption: and DESeq2 for RNA-Seq. Contrast matrices between selected groups are listed in Supplementary Table **S1**  Supplementary Table S1
Genes (10): RAPGEF5, FCHSD2, IPCEF1, U2AF1L4, HSPG2, CDC20, KMT5B, GBP2, LSM7, HTATIP2

Column: 41375_2020_965_MOESM2_ESM.xlsx-signature_genes-Unnamed_218
Caption: and DESeq2 for RNA-Seq. Contrast matrices between selected groups are listed in Supplementary Table **S1**  Supplementary Table S1
Genes (9): THEM4, NMT1, ZBED8, PIK3IP1, DEPTOR, SRXN1, CLMB, UBE2H, SMAD7

Column: 41375_2020_965_MOESM2_ESM.xlsx-signature_genes-Unnamed_219
Caption: and DESeq2 for RNA-Seq. Contrast matrices between selected groups are listed in Supplementary Table **S1**  Supplementary Table S1
Genes (7): FLI1, ELK3, UBE4A, KATNB1, EIF1AY, ZNF430, GZMB

Column: 41375_2020_965_MOESM2_ESM.xlsx-signature_genes-Unnamed_221
Caption: and DESeq2 for RNA-Seq. Contrast matrices between selected groups are listed in Supplementary Table **S1**  Supplementary Table S1
Genes (9): SPAG7, UVRAG, PHKA2, CIITA, RPP40, ARHGEF39, SLC25A24, DOCK1, CACNA2D3

Column: 41375_2020_965_MOESM2_ESM.xlsx-signature_genes-Unnamed_222
Caption: and DESeq2 for RNA-Seq. Contrast matrices between selected groups are listed in Supplementary Table **S1**  Supplementary Table S1
Genes (9): NIPBL, WAPL, ZC4H2, EXOC4, ATP5MG, DSEL, ADGRE1, SLAMF6, RUSC2

Column: 41375_2020_965_MOESM2_ESM.xlsx-signature_genes-Unnamed_223
Caption: and DESeq2 for RNA-Seq. Contrast matrices between selected groups are listed in Supplementary Table **S1**  Supplementary Table S1
Genes (7): B4GALT6, LRRC18, SF3A3, PDE7A, GOLGA4, POLR1G, PRICKLE1

Column: 41375_2020_965_MOESM2_ESM.xlsx-signature_genes-Unnamed_224
Caption: and DESeq2 for RNA-Seq. Contrast matrices between selected groups are listed in Supplementary Table **S1**  Supplementary Table S1
Genes (8): FAF1, COBLL1, BEX2, PAG1, CMPK2, CCDC9B, TBC1D32, PYM1

Column: 41375_2020_965_MOESM2_ESM.xlsx-signature_genes-Unnamed_225
Caption: and DESeq2 for RNA-Seq. Contrast matrices between selected groups are listed in Supplementary Table **S1**  Supplementary Table S1
Genes (8): BCAP31, ZNF92, CUBN, KAT2B, ZC3H6, PABPC4L, TRIM14, NEIL1

Column: 41375_2020_965_MOESM2_ESM.xlsx-signature_genes-Unnamed_226
Caption: and DESeq2 for RNA-Seq. Contrast matrices between selected groups are listed in Supplementary Table **S1**  Supplementary Table S1
Genes (8): EIF3J, APOBR, CASP8, ZNF600, GFI1, HOXB2, GDF3, CELF1

Column: 41375_2020_965_MOESM2_ESM.xlsx-signature_genes-Unnamed_227
Caption: and DESeq2 for RNA-Seq. Contrast matrices between selected groups are listed in Supplementary Table **S1**  Supplementary Table S1
Genes (8): CSF2RA, HDHD5, ZNF652, AGT, CYTH3, S1PR3, SERBP1, TESPA1

Column: 41375_2020_965_MOESM2_ESM.xlsx-signature_genes-Unnamed_228
Caption: and DESeq2 for RNA-Seq. Contrast matrices between selected groups are listed in Supplementary Table **S1**  Supplementary Table S1
Genes (10): KRAS, MICAL3, OR5P2, ZNF675, PCSK5, IER5, CALCRL, MTCH2, SLC27A3, PKIA
